Paper: PMC11999343
Gene lists read by software from the paper's tables and supplementary files (Rummagene). Names were converted to human gene symbols, whatever the organism studied; row order is not kept.

Column: mmc1.pdf-1-Gene; mmc9.pdf-10-Gene
Genes (8): ABCC1, BIRC6, DOP1A, FMO4, GNA11, MRC2, MRPL19, SIN3A

Column: mmc1.pdf-3-Antibody_target; mmc9.pdf-12-Antibody_target
Genes (9): CD8A, FBXO11, GAPDH, MAP2, NANOG, NES, PAX6, POU5F1, TUBB3
